Paper: PMC9597470 (part 10 of 11)
Gene lists read by software from the paper's tables and supplementary files (Rummagene). Names were converted to human gene symbols, whatever the organism studied; row order is not kept.

Column: Table_4.XLSX-Glial_cell_type_specific-Unnamed_147
Caption: (Voineagu et al., 2011; Werling et al., 2016; Figure 2A, Supplementary Figure 3, and **Supplementary Table 4**)  Click here for additional data file
Genes (10): DISC1, ERGIC3, GJB1, HPS3, IGSF1, PDGFRL, PTBP2, SMAD7, XKR4, ZFHX4

Column: Table_4.XLSX-Glial_cell_type_specific-Unnamed_148
Caption: (Voineagu et al., 2011; Werling et al., 2016; Figure 2A, Supplementary Figure 3, and **Supplementary Table 4**)  Click here for additional data file
Genes (9): ANO4, DLC1, GAB2, GJC2, HVCN1, PELI2, SIRT2, SMO, TMEM47

Column: Table_4.XLSX-Glial_cell_type_specific-Unnamed_149
Caption: (Voineagu et al., 2011; Werling et al., 2016; Figure 2A, Supplementary Figure 3, and **Supplementary Table 4**)  Click here for additional data file
Genes (10): B3GNT5, CCNYL1, DOCK7, GJC3, HS3ST5, IER5, PGM1, PRKD1, SERINC5, SIPA1L1

Column: Table_4.XLSX-Glial_cell_type_specific-Unnamed_150
Caption: (Voineagu et al., 2011; Werling et al., 2016; Figure 2A, Supplementary Figure 3, and **Supplementary Table 4**)  Click here for additional data file
Genes (10): C1QC, CDHR3, FAM110B, GLOD4, IER3, IGSF6, PLAAT3, POLR3H, ST6GALNAC3, TMEM51

Column: Table_4.XLSX-Glial_cell_type_specific-Unnamed_151
Caption: (Voineagu et al., 2011; Werling et al., 2016; Figure 2A, Supplementary Figure 3, and **Supplementary Table 4**)  Click here for additional data file
Genes (10): CHPT1, GNA12, IKZF1, NTRK2, PACS2, PAX3, PPP1R14B, SELENOP, SLC24A3, TBC1D5

Column: Table_4.XLSX-Glial_cell_type_specific-Unnamed_152
Caption: (Voineagu et al., 2011; Werling et al., 2016; Figure 2A, Supplementary Figure 3, and **Supplementary Table 4**)  Click here for additional data file
Genes (10): ARPP21, CCN1, CNMD, FA2H, GNG7, IL10RA, LAS1L, LRP4, MIS18BP1, PPP1R3D

Column: Table_4.XLSX-Glial_cell_type_specific-Unnamed_153
Caption: (Voineagu et al., 2011; Werling et al., 2016; Figure 2A, Supplementary Figure 3, and **Supplementary Table 4**)  Click here for additional data file
Genes (9): CHD9, CHGB, CXCL14, GNG8, IL16, NCAM2, PPP1R3G, SRD5A1, ZHX3

Column: Table_4.XLSX-Glial_cell_type_specific-Unnamed_154
Caption: (Voineagu et al., 2011; Werling et al., 2016; Figure 2A, Supplementary Figure 3, and **Supplementary Table 4**)  Click here for additional data file
Genes (9): CSF3R, CTTNBP2, ENPP2, FOXO1, GOLGA7, HTR7, IL18BP, PRDX6, PYGB

Column: Table_4.XLSX-Glial_cell_type_specific-Unnamed_155
Caption: (Voineagu et al., 2011; Werling et al., 2016; Figure 2A, Supplementary Figure 3, and **Supplementary Table 4**)  Click here for additional data file
Genes (9): CNTNAP4, CYP4A11, GEM, GPD1, IL1A, PRKD1, STAG1, TTYH1, ZDHHC9

Column: Table_4.XLSX-Glial_cell_type_specific-Unnamed_156
Caption: (Voineagu et al., 2011; Werling et al., 2016; Figure 2A, Supplementary Figure 3, and **Supplementary Table 4**)  Click here for additional data file
Genes (10): ANKS1A, BIN1, ERMN, FBLN2, GPR155, IL1B, KCNJ16, MAPK4, MTSS1, PROCA1

Column: Table_4.XLSX-Glial_cell_type_specific-Unnamed_157
Caption: (Voineagu et al., 2011; Werling et al., 2016; Figure 2A, Supplementary Figure 3, and **Supplementary Table 4**)  Click here for additional data file
Genes (9): DPYSL3, GPR158, GPR37, IFI16, IL4R, IQGAP1, MAST4, RAB34, SYTL2

Column: Table_4.XLSX-Glial_cell_type_specific-Unnamed_158
Caption: (Voineagu et al., 2011; Werling et al., 2016; Figure 2A, Supplementary Figure 3, and **Supplementary Table 4**)  Click here for additional data file
Genes (10): ANKDD1A, ASAP1, DBNDD2, GPR62, INPP5D, LIX1, MAL, RANBP3L, RUBCNL, VDR

Column: Table_4.XLSX-Glial_cell_type_specific-Unnamed_159
Caption: (Voineagu et al., 2011; Werling et al., 2016; Figure 2A, Supplementary Figure 3, and **Supplementary Table 4**)  Click here for additional data file
Genes (10): ACSL1, ARHGAP25, COLGALT2, CRB1, GRB14, IRAK4, MAOB, PRKD3, RASA2, TANC2

Column: Table_4.XLSX-Glial_cell_type_specific-Unnamed_160
Caption: (Voineagu et al., 2011; Werling et al., 2016; Figure 2A, Supplementary Figure 3, and **Supplementary Table 4**)  Click here for additional data file
Genes (10): ASPH, CRYAB, FCHSD2, GNB4, GRHPR, IRF5, LANCL1, PLD2, PYCR1, RB1

Column: Table_4.XLSX-Glial_cell_type_specific-Unnamed_161
Caption: (Voineagu et al., 2011; Werling et al., 2016; Figure 2A, Supplementary Figure 3, and **Supplementary Table 4**)  Click here for additional data file
Genes (10): BUD23, CDH20, CEP85L, GSN, IRF8, NDRG2, PALM2AKAP2, PTTG1, RAP1A, RBM20

Column: Table_4.XLSX-Glial_cell_type_specific-Unnamed_162
Caption: (Voineagu et al., 2011; Werling et al., 2016; Figure 2A, Supplementary Figure 3, and **Supplementary Table 4**)  Click here for additional data file
Genes (10): GSS, ITGAM, LGR4, NFIA, RCN2, RORB, SERINC5, SPRED1, TRPV6, USP54

Column: Table_4.XLSX-Glial_cell_type_specific-Unnamed_163
Caption: (Voineagu et al., 2011; Werling et al., 2016; Figure 2A, Supplementary Figure 3, and **Supplementary Table 4**)  Click here for additional data file
Genes (9): GYG1, ITGB2, LRRTM3, MCC, PCSK5, PIK3R3, PSG3, RELT, SEMA4D

Column: Table_4.XLSX-Glial_cell_type_specific-Unnamed_164
Caption: (Voineagu et al., 2011; Werling et al., 2016; Figure 2A, Supplementary Figure 3, and **Supplementary Table 4**)  Click here for additional data file
Genes (10): COBL, FARS2, HAUS3, HCK, ITSN1, PDE7B, POC1B-GALNT4, RGMA, SAMD4A, TMCC3

Column: Table_4.XLSX-Glial_cell_type_specific-Unnamed_165
Caption: (Voineagu et al., 2011; Werling et al., 2016; Figure 2A, Supplementary Figure 3, and **Supplementary Table 4**)  Click here for additional data file
Genes (10): CAMK2G, CTSS, GABRG1, HAUS5, HIPK2, JMJD1C, RGS20, TAFA2, TBC1D4, TNFSF12

Column: Table_4.XLSX-Glial_cell_type_specific-Unnamed_166
Caption: (Voineagu et al., 2011; Werling et al., 2016; Figure 2A, Supplementary Figure 3, and **Supplementary Table 4**)  Click here for additional data file
Genes (10): DOCK4, GATA1, HCN2, HIP1, KCNT2, KDM2B, LRP4, MITF, RHBDF2, RLBP1

Column: Table_4.XLSX-Glial_cell_type_specific-Unnamed_167
Caption: (Voineagu et al., 2011; Werling et al., 2016; Figure 2A, Supplementary Figure 3, and **Supplementary Table 4**)  Click here for additional data file
Genes (10): ANKRD28, DCLK2, FADS2, GSS, HINT3, KHK, OTUD7A, PLCG2, PTH, RNF180

Column: Table_4.XLSX-Glial_cell_type_specific-Unnamed_168
Caption: (Voineagu et al., 2011; Werling et al., 2016; Figure 2A, Supplementary Figure 3, and **Supplementary Table 4**)  Click here for additional data file
Genes (9): AFF1, ALDH1A2, HEPH, HIP1R, LAIR1, NFIB, PTPRD, ROM1, SECISBP2L

Column: Table_4.XLSX-Glial_cell_type_specific-Unnamed_169
Caption: (Voineagu et al., 2011; Werling et al., 2016; Figure 2A, Supplementary Figure 3, and **Supplementary Table 4**)  Click here for additional data file
Genes (10): AK5, CSH2, EMILIN2, HIPK2, LAPTM5, RERG, SCARA3, SLC6A11, TGFBR2, TRIO

Column: Table_4.XLSX-Glial_cell_type_specific-Unnamed_170
Caption: (Voineagu et al., 2011; Werling et al., 2016; Figure 2A, Supplementary Figure 3, and **Supplementary Table 4**)  Click here for additional data file
Genes (10): ATP1B2, CDH10, H2BC14, LAT2, NIPBL, PICALM, SDSL, SLC24A2, SSTR3, TPCN1

Column: Table_4.XLSX-Glial_cell_type_specific-Unnamed_171
Caption: (Voineagu et al., 2011; Werling et al., 2016; Figure 2A, Supplementary Figure 3, and **Supplementary Table 4**)  Click here for additional data file
Genes (10): ADD3, ATG4C, BRCA1, DSCAML1, H2BC11, HMGCS1, LCP1, RUNX2, SESN3, SFXN5

Column: Table_4.XLSX-Glial_cell_type_specific-Unnamed_172
Caption: (Voineagu et al., 2011; Werling et al., 2016; Figure 2A, Supplementary Figure 3, and **Supplementary Table 4**)  Click here for additional data file
Genes (9): ACSL6, ARHGAP12, LCP2, LRRN1, PLXNB1, SKIDA1, SORL1, ZNF638, ZSWIM6

Column: Table_4.XLSX-Glial_cell_type_specific-Unnamed_173
Caption: (Voineagu et al., 2011; Werling et al., 2016; Figure 2A, Supplementary Figure 3, and **Supplementary Table 4**)  Click here for additional data file
Genes (8): HS3ST1, LCORL, LGMN, LMTK1, SLC12A9, SMPDL3A, TIAM1, TMSB4X

Column: Table_4.XLSX-Glial_cell_type_specific-Unnamed_174
Caption: (Voineagu et al., 2011; Werling et al., 2016; Figure 2A, Supplementary Figure 3, and **Supplementary Table 4**)  Click here for additional data file
Genes (9): CNGB1, FGFR2, HSD17B10, LPXN, MRC1, OPCML, SH3D19, SLC13A3, VIT

Column: Table_4.XLSX-Glial_cell_type_specific-Unnamed_175
Caption: (Voineagu et al., 2011; Werling et al., 2016; Figure 2A, Supplementary Figure 3, and **Supplementary Table 4**)  Click here for additional data file
Genes (8): BMP2K, CD86, HSD17B12, IRAG2, LHX2, MYL3, SLC18B1, SUSD5

Column: Table_4.XLSX-Glial_cell_type_specific-Unnamed_176
Caption: (Voineagu et al., 2011; Werling et al., 2016; Figure 2A, Supplementary Figure 3, and **Supplementary Table 4**)  Click here for additional data file
Genes (9): DST, E2F8, HSD17B7, LRP6, PRKCA, PTPN1, RGS10, SARDH, SLC1A4

Column: Table_4.XLSX-Glial_cell_type_specific-Unnamed_177
Caption: (Voineagu et al., 2011; Werling et al., 2016; Figure 2A, Supplementary Figure 3, and **Supplementary Table 4**)  Click here for additional data file
Genes (9): CACNB4, CAPN5, CILK1, LST1, SLC25A20, SLC8A1, SSH2, TRPM3, ZFP36L2

Column: Table_4.XLSX-Glial_cell_type_specific-Unnamed_178
Caption: (Voineagu et al., 2011; Werling et al., 2016; Figure 2A, Supplementary Figure 3, and **Supplementary Table 4**)  Click here for additional data file
Genes (9): APBB2, CDC42EP2, FAM177B, GPC6, IL12RB1, LY86, PGAP2, SERPINE2, SLC25A33

Column: Table_4.XLSX-Glial_cell_type_specific-Unnamed_179
Caption: (Voineagu et al., 2011; Werling et al., 2016; Figure 2A, Supplementary Figure 3, and **Supplementary Table 4**)  Click here for additional data file
Genes (9): BMP6, ENTPD1, FNBP1, IL1RAP, INTU, LY96, PABIR2, SLC26A6, TPH2

Column: Table_4.XLSX-Glial_cell_type_specific-Unnamed_180
Caption: (Voineagu et al., 2011; Werling et al., 2016; Figure 2A, Supplementary Figure 3, and **Supplementary Table 4**)  Click here for additional data file
Genes (7): FGFR1, IL23A, LYL1, MED12L, OTC, SLC27A1, TGFBR1

Column: Table_4.XLSX-Glial_cell_type_specific-Unnamed_181
Caption: (Voineagu et al., 2011; Werling et al., 2016; Figure 2A, Supplementary Figure 3, and **Supplementary Table 4**)  Click here for additional data file
Genes (9): HACL2, JAK3, LYVE1, MKLN1, NCAN, SHROOM4, SLC30A10, TES, ZSWIM6

Column: Table_4.XLSX-Glial_cell_type_specific-Unnamed_182
Caption: (Voineagu et al., 2011; Werling et al., 2016; Figure 2A, Supplementary Figure 3, and **Supplementary Table 4**)  Click here for additional data file
Genes (9): BCL2, CSGALNACT1, FOS, ITGAD, LYZ, MYO1E, PDGFRA, SLC36A2, UPP1

Column: Table_4.XLSX-Glial_cell_type_specific-Unnamed_183
Caption: (Voineagu et al., 2011; Werling et al., 2016; Figure 2A, Supplementary Figure 3, and **Supplementary Table 4**)  Click here for additional data file
Genes (9): AMER2, CAMK1D, DENND2B, DGKG, GPLD1, JOSD2, KLK6, MAF, SLC46A1

Column: Table_4.XLSX-Glial_cell_type_specific-Unnamed_184
Caption: (Voineagu et al., 2011; Werling et al., 2016; Figure 2A, Supplementary Figure 3, and **Supplementary Table 4**)  Click here for additional data file
Genes (9): ADCY2, ATP2C1, KAT2B, KCNN2, LMTK1, MAML1, SLC6A11, SPP1, WDR73

Column: Table_4.XLSX-Glial_cell_type_specific-Unnamed_185
Caption: (Voineagu et al., 2011; Werling et al., 2016; Figure 2A, Supplementary Figure 3, and **Supplementary Table 4**)  Click here for additional data file
Genes (8): EVL, KCNA1, MAN1C1, PDZRN3, PRKCZ, RGS16, RNF182, SLC7A11

Column: Table_4.XLSX-Glial_cell_type_specific-Unnamed_186
Caption: (Voineagu et al., 2011; Werling et al., 2016; Figure 2A, Supplementary Figure 3, and **Supplementary Table 4**)  Click here for additional data file
Genes (8): ITGA7, ITGAV, KCTD13, MAPKAPK2, MATN4, QKI, RNF130, SLITRK2

Column: Table_4.XLSX-Glial_cell_type_specific-Unnamed_187
Caption: (Voineagu et al., 2011; Werling et al., 2016; Figure 2A, Supplementary Figure 3, and **Supplementary Table 4**)  Click here for additional data file
Genes (9): KANK1, KCNK1, KIF13A, KIF13B, MARCKS, MBOAT7, PDE3B, RAB33A, SNTA1

Column: Table_4.XLSX-Glial_cell_type_specific-Unnamed_188
Caption: (Voineagu et al., 2011; Werling et al., 2016; Figure 2A, Supplementary Figure 3, and **Supplementary Table 4**)  Click here for additional data file
Genes (7): EFEMP1, KIF13B, MASP2, OLFM2, PTPRE, SPIRE1, ZDHHC20

Column: Table_4.XLSX-Glial_cell_type_specific-Unnamed_189
Caption: (Voineagu et al., 2011; Werling et al., 2016; Figure 2A, Supplementary Figure 3, and **Supplementary Table 4**)  Click here for additional data file
Genes (9): AGAP1, DNAH7, GRPEL1, KIF19, MBNL1, MFAP3L, RIMS2, SPIDR, SPRY2

Column: Table_4.XLSX-Glial_cell_type_specific-Unnamed_190
Caption: (Voineagu et al., 2011; Werling et al., 2016; Figure 2A, Supplementary Figure 3, and **Supplementary Table 4**)  Click here for additional data file
Genes (8): ANK3, CCDC88A, DMRTA2, KLHL2, MCFD2, NAV2, SPRY4, VAMP5

Column: Table_4.XLSX-Glial_cell_type_specific-Unnamed_191
Caption: (Voineagu et al., 2011; Werling et al., 2016; Figure 2A, Supplementary Figure 3, and **Supplementary Table 4**)  Click here for additional data file
Genes (8): ARHGAP5, CD44, KLK6, MAF, MFSD1, MLLT11, SRC, ZDHHC14

Column: Table_4.XLSX-Glial_cell_type_specific-Unnamed_192
Caption: (Voineagu et al., 2011; Werling et al., 2016; Figure 2A, Supplementary Figure 3, and **Supplementary Table 4**)  Click here for additional data file
Genes (9): ACKR5, ARMH4, FMN1, KCTD14, KIF6, KNDC1, MILR1, PRKD1, STARD6

Column: Table_4.XLSX-Glial_cell_type_specific-Unnamed_193
Caption: (Voineagu et al., 2011; Werling et al., 2016; Figure 2A, Supplementary Figure 3, and **Supplementary Table 4**)  Click here for additional data file
Genes (8): B2M, ITGB3, KRCC1, MKI67, NUPR1, PDE8A, SLC39A11, SYCP2

Column: Table_4.XLSX-Glial_cell_type_specific-Unnamed_194
Caption: (Voineagu et al., 2011; Werling et al., 2016; Figure 2A, Supplementary Figure 3, and **Supplementary Table 4**)  Click here for additional data file
Genes (8): CH25H, FTL, GLUL, LCORL, MKNK1, PUS7, SRCIN1, TFCP2L1

Column: Table_4.XLSX-Glial_cell_type_specific-Unnamed_195
Caption: (Voineagu et al., 2011; Werling et al., 2016; Figure 2A, Supplementary Figure 3, and **Supplementary Table 4**)  Click here for additional data file
Genes (9): ACAA2, FNBP1, IMMP2L, LGI3, MLXIPL, NCOA7, SRC, THBS4, TNS3

Column: Table_4.XLSX-Glial_cell_type_specific-Unnamed_196
Caption: (Voineagu et al., 2011; Werling et al., 2016; Figure 2A, Supplementary Figure 3, and **Supplementary Table 4**)  Click here for additional data file
Genes (9): ALK, GNAI1, KHDRBS3, LIMCH1, MOCOS, NFIB, NOD1, SORCS2, TM7SF2

Column: Table_4.XLSX-Glial_cell_type_specific-Unnamed_197
Caption: (Voineagu et al., 2011; Werling et al., 2016; Figure 2A, Supplementary Figure 3, and **Supplementary Table 4**)  Click here for additional data file
Genes (8): CELF2, ESRRG, LMF1, MOB3B, MPEG1, PSTPIP2, SLC2A10, TMEM129

Column: Table_4.XLSX-Glial_cell_type_specific-Unnamed_198
Caption: (Voineagu et al., 2011; Werling et al., 2016; Figure 2A, Supplementary Figure 3, and **Supplementary Table 4**)  Click here for additional data file
Genes (9): CLIC4, CLTCL1, LPP, LSM5, MPP1, PPP1R12B, SDK1, TLCD5, TST

Column: Table_4.XLSX-Glial_cell_type_specific-Unnamed_199
Caption: (Voineagu et al., 2011; Werling et al., 2016; Figure 2A, Supplementary Figure 3, and **Supplementary Table 4**)  Click here for additional data file
Genes (6): APLP1, KMT5A, LSS, MS4A6E, OPLAH, TMEM218

Column: Table_4.XLSX-Glial_cell_type_specific-Unnamed_200
Caption: (Voineagu et al., 2011; Werling et al., 2016; Figure 2A, Supplementary Figure 3, and **Supplementary Table 4**)  Click here for additional data file
Genes (8): FRMPD1, ITSN1, LZTS2, MS4A7, NFASC, PTPN2, TMIE, TMOD2

Column: Table_4.XLSX-Glial_cell_type_specific-Unnamed_201
Caption: (Voineagu et al., 2011; Werling et al., 2016; Figure 2A, Supplementary Figure 3, and **Supplementary Table 4**)  Click here for additional data file
Genes (8): CCL4, EFNA5, MAG, MSR1, OLIG2, PPIL6, PPP1R16B, TPRKB

Column: Table_4.XLSX-Glial_cell_type_specific-Unnamed_202
Caption: (Voineagu et al., 2011; Werling et al., 2016; Figure 2A, Supplementary Figure 3, and **Supplementary Table 4**)  Click here for additional data file
Genes (8): ARHGEF12, ENPP4, GPC4, MAL, MTR, PHLDB1, TRPS1, UPK1A

Column: Table_4.XLSX-Glial_cell_type_specific-Unnamed_203
Caption: (Voineagu et al., 2011; Werling et al., 2016; Figure 2A, Supplementary Figure 3, and **Supplementary Table 4**)  Click here for additional data file
Genes (7): EYA1, GRM3, MAP6D1, MYO1F, NHERF1, TMCC2, TTYH1

Column: Table_4.XLSX-Glial_cell_type_specific-Unnamed_204
Caption: (Voineagu et al., 2011; Werling et al., 2016; Figure 2A, Supplementary Figure 3, and **Supplementary Table 4**)  Click here for additional data file
Genes (5): DDR2, GCH1, MAP7, NAGPA, SLC22A5

Column: Table_4.XLSX-Glial_cell_type_specific-Unnamed_205
Caption: (Voineagu et al., 2011; Werling et al., 2016; Figure 2A, Supplementary Figure 3, and **Supplementary Table 4**)  Click here for additional data file
Genes (7): CAMK2G, CD82, ITGA6, MAPK3, NCF1, TSPAN5, UBIAD1

Column: Table_4.XLSX-Glial_cell_type_specific-Unnamed_206
Caption: (Voineagu et al., 2011; Werling et al., 2016; Figure 2A, Supplementary Figure 3, and **Supplementary Table 4**)  Click here for additional data file
Genes (6): LRRC41, NCF2, PTPRZ1, SGK1, SLAIN1, UGP2

Column: Table_4.XLSX-Glial_cell_type_specific-Unnamed_207
Caption: (Voineagu et al., 2011; Werling et al., 2016; Figure 2A, Supplementary Figure 3, and **Supplementary Table 4**)  Click here for additional data file
Genes (7): GLUD2, MBP, NCF4, SH3BP4, SKIL, SUN2, USP43

Column: Table_4.XLSX-Glial_cell_type_specific-Unnamed_208
Caption: (Voineagu et al., 2011; Werling et al., 2016; Figure 2A, Supplementary Figure 3, and **Supplementary Table 4**)  Click here for additional data file
Genes (7): GABRB1, IGFBP2, MICALL1, NCKAP1L, NCKAP5, PLEKHA1, USP51

Column: Table_4.XLSX-Glial_cell_type_specific-Unnamed_209
Caption: (Voineagu et al., 2011; Werling et al., 2016; Figure 2A, Supplementary Figure 3, and **Supplementary Table 4**)  Click here for additional data file
Genes (7): CD163L1, GAB2, MOBP, NCOA3, NPL, TPD52, UTP14C

Column: Table_4.XLSX-Glial_cell_type_specific-Unnamed_210
Caption: (Voineagu et al., 2011; Werling et al., 2016; Figure 2A, Supplementary Figure 3, and **Supplementary Table 4**)  Click here for additional data file
Genes (7): MOG, NDST2, PPP1R8, SEMA4B, SORT1, TMEM123, WASF3

Column: Table_4.XLSX-Glial_cell_type_specific-Unnamed_211
Caption: (Voineagu et al., 2011; Werling et al., 2016; Figure 2A, Supplementary Figure 3, and **Supplementary Table 4**)  Click here for additional data file
Genes (7): LIPA, LPP, MON2, NFAM1, POLR3E, SFPQ, XPR1

Column: Table_4.XLSX-Glial_cell_type_specific-Unnamed_212
Caption: (Voineagu et al., 2011; Werling et al., 2016; Figure 2A, Supplementary Figure 3, and **Supplementary Table 4**)  Click here for additional data file
Genes (7): ADH1A, FGFR2, MPC1, NFATC2, SLCO1C1, TULP4, ZDHHC18

Column: Table_4.XLSX-Glial_cell_type_specific-Unnamed_213
Caption: (Voineagu et al., 2011; Werling et al., 2016; Figure 2A, Supplementary Figure 3, and **Supplementary Table 4**)  Click here for additional data file
Genes (7): AGPAT4, CFH, MDFIC, NFKBID, PALS1, RETREG1, ZNF219

Column: Table_4.XLSX-Glial_cell_type_specific-Unnamed_214
Caption: (Voineagu et al., 2011; Werling et al., 2016; Figure 2A, Supplementary Figure 3, and **Supplementary Table 4**)  Click here for additional data file
Genes (6): GULP1, MPST, NFXL1, PTGS2, SHC4, ZNF687

Column: Table_4.XLSX-Glial_cell_type_specific-Unnamed_215
Caption: (Voineagu et al., 2011; Werling et al., 2016; Figure 2A, Supplementary Figure 3, and **Supplementary Table 4**)  Click here for additional data file
Genes (7): FGD6, MTM1, NHLRC3, NT5DC1, RICTOR, ZIC3, ZMPSTE24

Column: Table_4.XLSX-Glial_cell_type_specific-Unnamed_216
Caption: (Voineagu et al., 2011; Werling et al., 2016; Figure 2A, Supplementary Figure 3, and **Supplementary Table 4**)  Click here for additional data file
Genes (6): DDO, GSTO1, MTMR10, NINJ1, RNF13, ZNRF3

Column: Table_4.XLSX-Glial_cell_type_specific-Unnamed_217
Caption: (Voineagu et al., 2011; Werling et al., 2016; Figure 2A, Supplementary Figure 3, and **Supplementary Table 4**)  Click here for additional data file
Genes (6): CHN2, MVK, NID2, NLRP3, PAQR8, TM7SF3

Column: Table_4.XLSX-Glial_cell_type_specific-Unnamed_218
Caption: (Voineagu et al., 2011; Werling et al., 2016; Figure 2A, Supplementary Figure 3, and **Supplementary Table 4**)  Click here for additional data file
Genes (6): BACE1, FKBP4, MYRF, NNT, TGFB2, WSB1

Column: Table_4.XLSX-Glial_cell_type_specific-Unnamed_219
Caption: (Voineagu et al., 2011; Werling et al., 2016; Figure 2A, Supplementary Figure 3, and **Supplementary Table 4**)  Click here for additional data file
Genes (6): BCL2, CD4, MTUS1, NACAD, NPL, TMEM108

Column: Table_4.XLSX-Glial_cell_type_specific-Unnamed_220
Caption: (Voineagu et al., 2011; Werling et al., 2016; Figure 2A, Supplementary Figure 3, and **Supplementary Table 4**)  Click here for additional data file
Genes (6): CTSK, ELL2, NEK3, NRROS, RDH5, VEGFA

Column: Table_4.XLSX-Glial_cell_type_specific-Unnamed_221
Caption: (Voineagu et al., 2011; Werling et al., 2016; Figure 2A, Supplementary Figure 3, and **Supplementary Table 4**)  Click here for additional data file
Genes (6): ADIPOR2, CALD1, ENDOD1, NFASC, NUAK2, PRDX6

Column: Table_4.XLSX-Glial_cell_type_specific-Unnamed_222
Caption: (Voineagu et al., 2011; Werling et al., 2016; Figure 2A, Supplementary Figure 3, and **Supplementary Table 4**)  Click here for additional data file
Genes (6): FILIP1L, NFE2L3, ORAI1, PDE4B, PPM1H, RTN4

Column: Table_4.XLSX-Glial_cell_type_specific-Unnamed_223
Caption: (Voineagu et al., 2011; Werling et al., 2016; Figure 2A, Supplementary Figure 3, and **Supplementary Table 4**)  Click here for additional data file
Genes (6): ACER3, AKT2, BUB1, DUSP9, NINJ2, OSBPL11

Column: Table_4.XLSX-Glial_cell_type_specific-Unnamed_224
Caption: (Voineagu et al., 2011; Werling et al., 2016; Figure 2A, Supplementary Figure 3, and **Supplementary Table 4**)  Click here for additional data file
Genes (6): BRD4, C1QB, NIPA1, P2RX4, PDE1A, WNT7A

Column: Table_4.XLSX-Glial_cell_type_specific-Unnamed_225
Caption: (Voineagu et al., 2011; Werling et al., 2016; Figure 2A, Supplementary Figure 3, and **Supplementary Table 4**)  Click here for additional data file
Genes (5): NCAM2, NIPAL4, P2RX7, RHOB, SUCLG2

Column: Table_4.XLSX-Glial_cell_type_specific-Unnamed_226
Caption: (Voineagu et al., 2011; Werling et al., 2016; Figure 2A, Supplementary Figure 3, and **Supplementary Table 4**)  Click here for additional data file
Genes (6): ABCA1, NIPSNAP3A, P2RY12, PLCL1, THBS4, ZBTB20

Column: Table_4.XLSX-Glial_cell_type_specific-Unnamed_227
Caption: (Voineagu et al., 2011; Werling et al., 2016; Figure 2A, Supplementary Figure 3, and **Supplementary Table 4**)  Click here for additional data file
Genes (6): CDR2, EYA4, GPRC5B, MVK, NKAIN1, P2RY13

Column: Table_4.XLSX-Glial_cell_type_specific-Unnamed_228
Caption: (Voineagu et al., 2011; Werling et al., 2016; Figure 2A, Supplementary Figure 3, and **Supplementary Table 4**)  Click here for additional data file
Genes (6): DMRTA1, FAR1, NKX6-2, P2RY6, PHKA1, UGT2B17

Column: Table_4.XLSX-Glial_cell_type_specific-Unnamed_229
Caption: (Voineagu et al., 2011; Werling et al., 2016; Figure 2A, Supplementary Figure 3, and **Supplementary Table 4**)  Click here for additional data file
Genes (6): EDNRB, EFS, ERF, NCAM2, NMRAL1, PACSIN2

Column: Table_4.XLSX-Glial_cell_type_specific-Unnamed_230
Caption: (Voineagu et al., 2011; Werling et al., 2016; Figure 2A, Supplementary Figure 3, and **Supplementary Table 4**)  Click here for additional data file
Genes (6): APOD, CCND2, NPSR1, NUDT4, PAOX, SMAD1

Column: Table_4.XLSX-Glial_cell_type_specific-Unnamed_231
Caption: (Voineagu et al., 2011; Werling et al., 2016; Figure 2A, Supplementary Figure 3, and **Supplementary Table 4**)  Click here for additional data file
Genes (6): A2M, DIP2C, GAB1, NRBP2, PARVG, RAB5A

Column: Table_4.XLSX-Glial_cell_type_specific-Unnamed_232
Caption: (Voineagu et al., 2011; Werling et al., 2016; Figure 2A, Supplementary Figure 3, and **Supplementary Table 4**)  Click here for additional data file
Genes (6): CELSR1, DYNLL2, ENOX1, FLT3LG, NT5E, PDE3B

Column: Table_4.XLSX-Glial_cell_type_specific-Unnamed_233
Caption: (Voineagu et al., 2011; Werling et al., 2016; Figure 2A, Supplementary Figure 3, and **Supplementary Table 4**)  Click here for additional data file
Genes (6): ANKS1B, DDIT4L, HECW2, NUDT1, PF4V1, WWTR1

Column: Table_4.XLSX-Glial_cell_type_specific-Unnamed_234
Caption: (Voineagu et al., 2011; Werling et al., 2016; Figure 2A, Supplementary Figure 3, and **Supplementary Table 4**)  Click here for additional data file
Genes (6): C1QC, GRID1, OLIG1, PIK3CD, PTGER4, WEE1

Column: Table_4.XLSX-Glial_cell_type_specific-Unnamed_235
Caption: (Voineagu et al., 2011; Werling et al., 2016; Figure 2A, Supplementary Figure 3, and **Supplementary Table 4**)  Click here for additional data file
Genes (6): COL9A3, OMG, OSBPL1A, PIK3CG, RNF180, STARD5

Column: Table_4.XLSX-Glial_cell_type_specific-Unnamed_236
Caption: (Voineagu et al., 2011; Werling et al., 2016; Figure 2A, Supplementary Figure 3, and **Supplementary Table 4**)  Click here for additional data file
Genes (5): EML1, IL17RD, ITGB4, OPALIN, PIK3R5

Column: Table_4.XLSX-Glial_cell_type_specific-Unnamed_237
Caption: (Voineagu et al., 2011; Werling et al., 2016; Figure 2A, Supplementary Figure 3, and **Supplementary Table 4**)  Click here for additional data file
Genes (6): DOCK5, DSCAML1, GLRX3, IGFBP5, OTUD7B, PKN1

Column: Table_4.XLSX-Glial_cell_type_specific-Unnamed_238
Caption: (Voineagu et al., 2011; Werling et al., 2016; Figure 2A, Supplementary Figure 3, and **Supplementary Table 4**)  Click here for additional data file
Genes (6): CAVIN3, FRMD5, KIRREL3, P4HB, PLA2G15, SP100

Column: Table_4.XLSX-Glial_cell_type_specific-Unnamed_239
Caption: (Voineagu et al., 2011; Werling et al., 2016; Figure 2A, Supplementary Figure 3, and **Supplementary Table 4**)  Click here for additional data file
Genes (6): ARF6, PACRG, PACS2, PLAGL2, SEMA4D, ST6GALNAC3

Column: Table_4.XLSX-Glial_cell_type_specific-Unnamed_240
Caption: (Voineagu et al., 2011; Werling et al., 2016; Figure 2A, Supplementary Figure 3, and **Supplementary Table 4**)  Click here for additional data file
Genes (6): ATP10B, CYP2J2, INHBA, PAPSS1, PLAU, SFT2D3

Column: Table_4.XLSX-Glial_cell_type_specific-Unnamed_241
Caption: (Voineagu et al., 2011; Werling et al., 2016; Figure 2A, Supplementary Figure 3, and **Supplementary Table 4**)  Click here for additional data file
Genes (6): APPL2, IHH, MPZL1, NEO1, PARD3, PLCG2

Column: Table_4.XLSX-Glial_cell_type_specific-Unnamed_242
Caption: (Voineagu et al., 2011; Werling et al., 2016; Figure 2A, Supplementary Figure 3, and **Supplementary Table 4**)  Click here for additional data file
Genes (6): AUTS2, CTSW, GAS1, NRM, PCBP4, PLD4

Column: Table_4.XLSX-Glial_cell_type_specific-Unnamed_243
Caption: (Voineagu et al., 2011; Werling et al., 2016; Figure 2A, Supplementary Figure 3, and **Supplementary Table 4**)  Click here for additional data file
Genes (6): ALCAM, ANGPTL4, ATN1, PCDH9, PLEK, SOX8

Column: Table_4.XLSX-Glial_cell_type_specific-Unnamed_244
Caption: (Voineagu et al., 2011; Werling et al., 2016; Figure 2A, Supplementary Figure 3, and **Supplementary Table 4**)  Click here for additional data file
Genes (6): BIN1, CD163, PCYT2, PNRC1, PYGM, SLC1A1

Column: Table_4.XLSX-Glial_cell_type_specific-Unnamed_245
Caption: (Voineagu et al., 2011; Werling et al., 2016; Figure 2A, Supplementary Figure 3, and **Supplementary Table 4**)  Click here for additional data file
Genes (5): LHB, LIMA1, OLFML1, PDE4B, POLA1

Column: Table_4.XLSX-Glial_cell_type_specific-Unnamed_246
Caption: (Voineagu et al., 2011; Werling et al., 2016; Figure 2A, Supplementary Figure 3, and **Supplementary Table 4**)  Click here for additional data file
Genes (6): CCDC89, DOCK9, MAP3K8, PDLIM2, PPCDC, SREBF1
